Paper: PMC7840764
Gene lists read by software from the paper's tables and supplementary files (Rummagene). Names were converted to human gene symbols, whatever the organism studied; row order is not kept.

Column: 41598_2021_81888_MOESM1_ESM.csv--SYMBOL
Caption: Table **1**  Supplementary file 1
Genes (104): PPP1R15B, ZNF692, EBAG9, MVP, SPCS2, SCAF4, DNAJB11, ZNF787, EIF4G2, IFI35, ANKRD13D, POFUT4, TXNDC11, PSMB8, CCPG1, TMEM39A, HSPA13, HPSE, PLK2, LTBP2, DNAJB9, NTHL1, TMEM80, AQP5, ATP2A2, PIGU, HCFC2, RTP4, LEMD3, CLDND1, CUL3, FICD, CLIC2, STT3A, CEP57, HERPUD1, SUCO, ARL6IP1, C1D, UBQLN1, TMED2, GCNT4, RNF103, DAB2, KLHL11, CCDC61, MXRA5, NCBP1, MAGT1, NT5C, THAP3, GPR180, DNAJC3, CEPT1, RAD21, IAH1, CCDC126, SSR1, YIPF5, PSMB10, RNF11, F2R, SLC30A5, UXS1, GTF2E1, OXR1, AZIN1, ATP11B, DERL1, ANKRD35, ZDHHC6, HPDL, YIPF6, ODAD2, SPPL2A, GSDMD, GINM1, CAPN10, LMBRD2, TOB1, SLC30A6, TM9SF2, GALNT3, PLEKHS1, JMJD7, YWHAZ, PSMD12, ZBTB33, CALU, TM9SF3, ALG6, PDIA3, CDC37L1, IZUMO4, MSMO1, CHRDL2, SEL1L, NUCB2, LMBRD1, MBOAT2, SCRN2, SLC33A1, TRAM1, OBSL1

Column: 41598_2021_81888_MOESM5_ESM.csv--name; 41598_2021_81888_MOESM5_ESM.csv--shared_name
Caption: P, BP vs. AP, and P vs. AP networks are presented in Supplementary Files **5**  Supplementary file 5
Genes (99): SPCS2, CALU, ATP2A2, MVP, TM9SF2, CLIC2, ZNF787, ATP11B, FICD, LMBRD1, THAP3, MAGT1, DNAJB9, PLK2, MSMO1, DAB2, PSMB8, YWHAZ, TM9SF3, PIGU, HPSE, HPDL, RTP4, SPPL2A, EBAG9, CEPT1, MBOAT2, DERL1, AQP5, HERPUD1, RAD21, CAPN10, LMBRD2, CHRDL2, GALNT3, STT3A, GCNT4, PSMD12, LEMD3, YIPF5, SSR1, SLC33A1, RNF103, CEP57, C1D, POFUT4, TMED2, CLDND1, NUCB2, TXNDC11, GPR180, UBQLN1, SLC30A6, HSPA13, ZDHHC6, OXR1, NCBP1, RNF11, DNAJB11, SLC30A5, GTF2E1, HCFC2, DNAJC3, SEL1L, TRAM1, LTBP2, ZBTB33, SUCO, TOB1, PPP1R15B, UXS1, YIPF6, ARL6IP1, ANKRD35, AZIN1, CCDC61, NT5C, ODAD2, IAH1, NTHL1, CCPG1, OBSL1, PDIA3, IFI35, SCAF4, KLHL11, ANKRD13D, CUL3, CDC37L1, ALG6, PSMB10, GSDMD, PLEKHS1, MXRA5, TMEM80, ZNF692, TMEM39A, JMJD7, EIF4G2

Column: 41598_2021_81888_MOESM9_ESM.csv--Hub_genes
Caption: Five hub genes were extracted for each module (Supplementary File **9**)  Supplementary file 9
Genes (85): DRC11, HDAC3, SERINC2, LHFPL5, PARP2, AP1G1, SIRT3, TMEM120B, TESPA1, CHAMP1, LRRC72, GSPT1, PELO, SLC24A5, DDR2, RXFP2, TAS2R39, CHRNG, ODF4, CCDC170, TOM1L1, SOWAHB, TAAR5, HOXD4, GPRC5B, TXNDC17, ZDHHC7, KLHDC3, ACOT8, ZNF32, ESRP1, MAGOH, FATE1, ATP8B2, MYCT1, ACOT12, CMPK1, CHAD, CAMSAP3, POMP, ARHGEF16, LIM2, FNDC9, CUL3, PHF6, SIX5, EDEM1, PIGC, RPS27L, CLPX, TEAD1, MCCD1, CATSPERD, EIF1AX, TRIP12, P2RX3, ACAP1, PRPS1L1, TYK2, NCKAP5L, KLB, GARIN1A, ACAT1, BAG6, OLFML1, SDCBP, MAPDA, ALAS1, CAPZB, ZC3H11A, FUZ, ACOT6, NAP1L5, BCL6B, EMC3, SLA2, TMEM225, APLNR, BIN2, UNG, SRRM5, CARD11, YAP1, WDR18, CDKL3

Column: 41598_2021_81888_MOESM7_ESM.csv--name; 41598_2021_81888_MOESM7_ESM.csv--shared_name
Caption: AP, and P vs. AP networks are presented in Supplementary Files 5, 6, and **7**  Supplementary file 7
Genes (27): MT-CO2, MT-ND6, GATA1, MT-ND5, MT-ND2, L1CAM, GCNT4, MT-ND1, MT-CO3, MT-ND3, ABCA2, MT-CYB, SNRNP70, APBB1, MT-ND4, SH3BGRL, HSPH1, DEPDC7, TIE1, HSPA5, NDUFAB1, HOMER2, MT-ND4L, CNTN4, BAMBI, MT-CO1, HSPA8

Column: 41598_2021_Article_81888.nxml--Lactation_stages
Caption: File 9. The hub genes identified for each significant module are presented in Table **2**  Hub genes in significant modules at BP, P and AP stages of lactationTurquoiseEIF1AXMAGOHBAG6POMPCAPZB
Genes (6): ZNF32, FUZ, KLHDC3, HP, WDR18, ACOT8

Column: 41598_2021_Article_81888.nxml--Unnamed_1
Caption: File 9. The hub genes identified for each significant module are presented in Table **2**  Hub genes in significant modules at BP, P and AP stages of lactationTurquoiseEIF1AXMAGOHBAG6POMPCAPZB
Genes (6): ESRP1, OCA2, YAP1, TOM1L1, TEAD1, SOWAHB

Column: 41598_2021_Article_81888.nxml--Unnamed_2
Caption: File 9. The hub genes identified for each significant module are presented in Table **2**  Hub genes in significant modules at BP, P and AP stages of lactationTurquoiseEIF1AXMAGOHBAG6POMPCAPZB
Genes (5): TMEM120B, GPRC5B, SIX5, ARHGEF16, CAMSAP3

Column: 41598_2021_Article_81888.nxml--Unnamed_3
Caption: File 9. The hub genes identified for each significant module are presented in Table **2**  Hub genes in significant modules at BP, P and AP stages of lactationTurquoiseEIF1AXMAGOHBAG6POMPCAPZB
Genes (5): CATSPERD, LIM2, P2RX3, GARIN1A, DRC11

Column: 41598_2021_Article_81888.nxml--Unnamed_4
Caption: File 9. The hub genes identified for each significant module are presented in Table **2**  Hub genes in significant modules at BP, P and AP stages of lactationTurquoiseEIF1AXMAGOHBAG6POMPCAPZB
Genes (5): BAG6, EIF1AX, CAPZB, POMP, MAGOH

Column: 41598_2021_81888_MOESM8_ESM.csv--GLT1D1
Caption: and the WGCNA (significant modules) approaches are presented in Fig. 6 and Supplementary File **8**  Supplementary file 8
Genes (115): GSDMD, PXDC1, ADAMTSL4, CHRDL2, MBP, MT-ND2, POFUT4, FICD, TRIM68, PSMB10, ZNF706, DEPDC7, GMIP, SUSD3, THAP3, PLEKHA3, SSR1, PTPRU, GRAMD1B, COL4A2, FHIT, ATP11B, GINM1, NTHL1, CST6, TXNDC11, PLEKHS1, TMEM119, ZNF787, ZNF692, HOMER2, COL4A1, PARM1, MFSD12, ATG16L2, DNAJB11, ATP13A4, CDC37L1, GRHL2, ANKRD13D, ANKRD35, ZFP62, SCRN2, TLR8, GINS1, S1PR2, LAT2, TMED2, UFSP2, WDR82, JMJD7, IFT81, SH3BGRL, IAH1, PLA2G7, IFI35, RHPN1, HPDL, LCN12, ARL6IP1, ARL4A, RAI2, HSPA5, RNASEL, SLC33A1, MYOF, MVP, LYSMD2, SLCO4C1, CDH3, CALU, MT-CO1, IZUMO4, NCBP1, EBAG9, MAPK4, KLHL11, PDIA3, DOCK3, SLC40A1, DERL1, DAB2, KCNK1, PMP22, GPR155, TOX, YAF2, PSMB8, CDCA4, ANKRD9, NCF1, MSMO1, RTP4, MYBL2, SCAF4, FCER1G, LMBRD1, TMEM80, SPI1, HSPH1, NT5C, GNG7, ITGAL, PDE3B, HERPUD1, CEP57, STRA8, HPSE, RPA2, ETV4, ALG6, RIPK3, TMEM39A, RASD1, STT3A

Column: 41598_2021_81888_MOESM2_ESM.csv--SYMBOL
Caption: Supplementary file 2
Genes (85): PARM1, ATP13A4, RIPK3, ENTPD3, STRA8, PMP22, TLR8, SLC34A3, SLCO4C1, MBP, MYOF, UFSP2, P2RY1, TOX, MYBL1, RNASEL, COL4A1, WDR82, PLA2G7, DRC2, RASD1, FHIT, ATG16L2, ZNF583, ARL4A, GNG7, YAF2, ZFP62, GPR155, ADPRM, RUFY4, ITGAL, STEAP4, RSPH9, PKIG, TIE1, GRAMD1B, SLAMF6, SFXN1, LYSMD2, ADAMTSL4, MFSD12, NCF1, GRHL2, ZNF706, MYBL2, FBXL12, S1PR2, FCER1G, SASS6, LAT2, SLC35A1, EXTL1, GINS1, COL4A2, FLT4, SPI1, PIAS3, HIP1, MAPK4, RAI2, PTPRU, CEPT1, CDH3, SNCG, RPA2, SUSD3, SIRPB2, CDCA4, CHI3L1, IFT81, LAMP3, FRRS1L, TESPA1, SLC40A1, GLT1D1, GMIP, OBI1, PXDC1, ANKRD9, DOCK3, ETV4, PLEKHA3, TMEM119, KCNK1

Column: 41598_2021_81888_MOESM3_ESM.csv--symbol
Caption: methods for BP vs. P, BP vs. AP, and P vs. AP comparisons give 10**3**  Supplementary file 3
Genes (26): PDE3B, GCNT4, HOMER2, TIE1, RHPN1, MT-ND2, TRIM68, HSPA5, SNRNP70, CST6, DEPDC7, BAMBI, MT-CO1, KCNQ1, GATA1, SHCBP1, GPSM1, SH3BGRL, HSPA8, CNTN4, FRAT2, LCN12, HSPH1, APBB1, ABCA2, L1CAM

Column: 41598_2021_81888_MOESM6_ESM.csv--name; 41598_2021_81888_MOESM6_ESM.csv--shared_name
Caption: BP vs. AP, and P vs. AP networks are presented in Supplementary Files 5, **6**  Supplementary file 6
Genes (84): IFT74, ENTPD3, SFXN1, EXTL1, RSPH9, ITGB2, TOX, PLA2G7, MAPK4, FRRS1L, TIE1, FHIT, SLC40A1, MYOF, PIAS3, TMEM119, HIP1, FBXL12, PTPRU, SLC35A1, S1PR2, ZNF583, DRC2, GINS4, RPA3, CHI3L1, ZFP62, MYBL1, FCER1G, IFT81, TWF2, SASS6, COL4A1, ANKRD9, SPI1, ITGAL, RASD1, LAMP3, ARL4A, MYBL2, RIPK3, STRA8, ATP13A4, IRF5, MFSD12, RUFY4, MBP, ETV4, TESPA1, GINS3, PLEKHA3, ZNF706, STEAP4, SNCG, DOCK3, SUSD3, GMIP, RPA2, PMP22, OBI1, VEGFC, NCF1, SLAMF6, SIRPB2, PARM1, CDCA4, NCF2, CEPT1, SLCO4C1, CDH3, GINS2, RNASEL, P2RY1, ATG16L2, KCNK1, FLT4, COL4A2, GNG7, PKIG, YAF2, LAT2, RPA1, GRHL2, IFT46
